Paper: PMC3658956
Gene lists read by software from the paper's tables and supplementary files (Rummagene). Names were converted to human gene symbols, whatever the organism studied; row order is not kept.

Column: 1471-2164-14-332-S4.xlsx-Sheet1-Supplementary_Table_4
Caption: a metric, many duplications (298) appear to be due to assembly artifacts (Additional file **4**)  Additional file 4: Table S4Artifactually duplicated genes in Build 10.2  Click here for file
Genes (262): ABCF1, TREML1, TIGIT, CD58, TRIM25, DOCK10, RNF20, LRP1, BMP2, EPPIN, GBX2, USP34, GZMH, CLNK, SEC22B, NRF1, IL31, EFR3A, CDKN1A, ITFG1, UBE2D2, CSF1R, RMC1, GSR, ADAM15, PTPN3, ICAM1, ZFAND5, SARM1, IL36R, NOC2L, ASNSD1, ICOS, SLC5A2, SETD5, TFAP2B, FBXO33, AKR1C4, ZEB2, PRKACB, UGGT1, HIF1A, IFNLR1, CD2AP, RFTN2, ENPP3, IPO13, VPS26B, LAIR1, ITGAM, ABCA1, TRIM37, PHIP, F13A1, FLG, RBBP8, BIRC3, GZMA, SLC16A10, SLC25A6, PAF1, EPG5, PGM2, LTAP1, STAT6, TRAF4, MAP3K8, BIRC6, WASHC4, CLSTN1, TREML4, CDC25A, TMPRSS13, CD9, BCL6, LIMA1, ILDR2, CTSG, TAP2, CIC, KLHDC10, GOLGA2, TREM1, SLC25A28, COL5A1, HDAC9, COLEC10, NLRP5, MIS18BP1, PLXNA2, ZNF516, DISP1, ANKRD11, DENND2D, IL1R2, ABCD3, ZC3H12B, MYD88, DHRS9, PIAS1, ADAM10, IL24, TAX1BP3, LGMN, ZNFX1, KLRD1, TRIM45, STAG1, KDM4C, AHCYL1, HNRNPA2B1, ITGAD, SF3A1, ADAM17, PARP4, UBR5, EMILIN2, SMURF1, TIFA, RELT, NGFR, DOCK4, SP1, RUNX1, CD68, IL10RA, ABCG2, POLR3B, CCP110, PSMD3, DEFB1, HNRNPR, CAND1, PLD3, TMPRSS3, BAG4, ALPI, EPGN, CCR3, ATL3, ASB2, CXCL3, KHDRBS1, DCAF12, SLIT2, GBP6, HIF1AN, MAP3K5, FCAR, MRTFB, FOXB1, PF4, IL2RA, LTA4H, SIM1, KLHL22, SLA, KIAA0513, IDH3B, NAE1, ZNF706, IL22, CYP26A1, DDX23, EVI5, DNMT3A, SPART, AAMP, IDI1, CSF3, MTMR8, RAB11FIP5, GSPT1, GZMK, GSTO1, FAM120C, WDR37, GTPBP4, STAT5A, TNIP3, CSF1, ACSS3, EFNA4, IL6, REST, TRIM33, UFM1, NAB2, STXBP5, ICAM4, NUP107, SEPSECS, CD14, IGLL5, SLC25A14, APOBEC2, TNFAIP6, SEMA3C, SLC10A2, SLC6A6, IL26, BMP4, NDEL1, TNFRSF10A, CCR2, BABAM2, ITPR1, HDC, NCOR1, NLRP2, CYP26C1, COMMD6, NEBL, FOXN1, PPBP, FADD, ST6GALNAC2, AGRN, MED24, FIG4, CMA1, IGF2R, TLR4, CLEC1B, CAPZA2, IFITM1, NGF, OAS1, CTCF, VPS13C, PTPRJ, ZUP1, IL2RB, SCLT1, ACSL5, STRIP1, CCAR1, HIPK2, AHR, BMP8A, TRIM34, AKR1E2, GLUD1, SLC3A2, PHACTR2, ADGRE2, CEBPD, CAPZA1, ATF6, NOTCH2, PLEKHA5, ANO10, HTRA2, TNC, ABR, CXCL8, DNMT3B, IGF2, SLC7A1, SLC38A2, CDKN3, TREM2

Column: 1471-2164-14-332-S2.xlsx-Sheet1-Unnamed_1
Caption: Furthermore, analysis of three species at a time indicates that humans and pigs share 4**2**  Additional file 2: Table S2Known gene sequences that are missing from Build 10.2  Click here for file
Genes (366): NLRP7, IL36A, CREBL2, CFHR2, SLC9A8, EIF5, TNFRSF12A, PTK6, TNNI2, S100A13, EXOC3L2, IL38, NOL7, YPEL2, C1QBP, MLLT6, TRIM56, SRMS, BIRC5, GPX1, TNFRSF14, BST2, ST3GAL6, KLK10, NAPRT, MAP2K3, TNFSF13, TK2, TIFAB, NLRP1, FABP4, CHMP7, AKT1, SMIM3, IL1RN, KLK7, LKAAEAR1, SHMT1, PSMB10, FOXG1, REN, CKLF, MBD4, LGALS3BP, CD300A, BIK, SLC7A5, PLXNB2, KLK2, CLEC2L, EPHA10, SLC17A9, GP9, SEMA7A, BEND7, WDR44, STMN3, TIGD2, TK1, ZBTB46, FOXF1, SULT1E1, SLC7A6, TOB2, G6PC1, GIMAP5, CEACAM21, ZNF616, JUND, MPRIP, DAPK3, ATP6AP1, TRIM38, IRF2BP2, CNTN2, KLK6, AIRIM, ANGPT4, GTPBP3, IL40, MED22, SFPQ, CHAMP1, TRIM16, CTSE, POU2F2, TCEA2, CD99, GTF3C2, YTHDF1, GPNMB, TANGO6, FZD2, SKI, IL22RA1, LY86, EDN2, GDF6, UTY, MGST1, ITPRIPL1, EIF3B, CDKN1C, GADD45A, NPDC1, TNFSF12, NLRP14, CHD9, TNFRSF6B, MYDGF, SUMO4, TCF20, ADGRE3, IFNL1, IFNAR1, SIGLEC12, MUC3A, TMC6, ZNF3, CHRNA4, POLRMT, SEC16A, MOAP1, KLK8, ITCH, NODAL, MYORG, URB1, SIGLEC8, CYP8B1, TRIM28, IL3RA, NIPA2, HDAC7, IL36RN, CLEC4E, LPP, PRSS38, IFITM3, RXRA, FOXB1, NOD2, TRAPPC10, TRAPPC6A, LASP1, AFMID, LYN, COLEC12, CDH5, CES2, PSD4, PHF3, THOC5, SECTM1, IWS1, KLF12, CYP11B1, SELENOH, MANEAL, APOC1, CLEC4D, AMPD2, MAFG, SINHCAF, MVD, TNFRSF1B, CBFB, CHTF8, PDCD1, KLK12, FOXJ2, MMP28, IFNGR2, HSPA6, HGS, IL17C, ZNF574, KLF14, CD52, MMP21, SLC8A1, MADCAM1, FZD1, ZC3H18, KLK5, FMN1, TMPPE, NKAIN4, IFI6, RSPO1, DNAJC5, ENTPD2, CTBP1, FCGR3B, ELAVL4, SERPINB11, BCO1, YY1, ECT2, ZNF564, KLK13, FNIP2, DIDO1, CARD11, TPD52L2, CHEK2, CYP2S1, SPTBN1, PPP2R3B, PCMTD2, GMEB2, ABHD16B, ARFGAP1, TFCP2, LTBP4, ARTN, PLAAT4, PTCH2, EEF1A2, MUC12, CD163, YRDC, SLC11A2, RAI1, MZF1, MRTFB, CBS, ADIPOQ, CD74, H6PD, CCR4, UTS2R, SAMD10, ATP11A, CHP2, KCNQ2, CD320, RNASE2, COL20A1, RDH13, FAM168B, IRF4, OSBPL2, CMTM1, KLHL11, SPATA2, SPSB1, WAS, EDA2R, POMK, ASB14, GDF15, MCM6, PRODH, GML, ZNF140, PKNOX1, PXN, SLC39A10, NADK, CERK, PLEC, CEACAM1, ADAMTS17, KLK11, TNFRSF18, ADGRB1, ALDOA, UCKL1, EHMT1, ZNF654, MAF, HRH3, CLEC4A, RSBN1L, INHBB, ABCA2, CMTM2, MLYCD, ITPRID2, SIVA1, IRS2, PAXX, MOGAT3, IL37, SLC43A3, SPIB, KIAA0319L, MUC5AC, PPP1R37, SNX4, KCTD21, ZNF415, LTK, MUC2, PIGW, KLHL27, CRLF2, ISG20, CARD9, PURB, MICAL2, CD7, C1orf122, LBR, APPL1, LSP1, DHX33, SPON2, LY6E, GTPBP6, ZNF304, INPP5E, FUT7, NOTCH1, ALDH8A1, NLRC5, TNFRSF13B, NLRC4, NCAN, TMC8, PPP4C, SNAI1, IL10RB, IDUA, HEATR3, PAPSS1, CD160, SYNGR2, CRK, MUC7, ARFRP1, MAPK11, PPDPF, CYBA, NKPD1, GMEB1, TNFRSF13C, TREML4, BIRC7, NDST1, MAPK7, DDAH2, DDX41, ZNF836, STK11IP, PACS2, ZNHIT1, BHLHE23, PTGDS, NAIP, BMF, TBX6, IRF8, BLOC1S3, SHC2, FDX1, CLDN9, FAM53A, NUP58, RTEL1, POU6F2, KLK9, CGGBP1, ZBTB14, PLCXD1

Column: 1471-2164-14-332-S1.xlsx-F2-Human
Caption: [9]. Results are summarized in Table 2 and full details shown in Additional file **1**  Additional file 1: Table S1Pig-human-mouse-bovine gene family comparisons  Click here for file
Genes (40): SPAG11A, DEFB121, DEFB134, DEFB107A, DEFB103B, DEFB131A, DEFB106A, DEFB105A, DEFB126, DEFB107B, DEFB135, DEFB132, DEFB129, DEFB109B, DEFB123, DEFB125, DEFB4A, DEFB110, DEFB136, DEFB104B, DEFB127, DEFB114, DEFB116, DEFB103A, DEFB108B, DEFB115, DEFB4B, SPAG11B, DEFB1, DEFB119, DEFB130A, DEFB113, DEFB105B, DEFB118, DEFB128, DEFB104A, DEFB106B, DEFB131B, DEFB124, DEFB112

Column: 1471-2164-14-332-S1.xlsx-F3-Human
Caption: [9]. Results are summarized in Table 2 and full details shown in Additional file **1**  Additional file 1: Table S1Pig-human-mouse-bovine gene family comparisons  Click here for file
Genes (12): BPIFB2, BPIFA2, BPIFB6, BPIFA3, PLTP, BPI, BPIFB3, BPIFB1, LBP, BPIFC, BPIFB4, BPIFA1

Column: 1471-2164-14-332-S1.xlsx-F4-Human
Caption: [9]. Results are summarized in Table 2 and full details shown in Additional file **1**  Additional file 1: Table S1Pig-human-mouse-bovine gene family comparisons  Click here for file
Genes (8): LYZL4, SPACA5B, LYZ, LYZL2, LYZL1, LALBA, SPACA3, SPACA5

Column: 1471-2164-14-332-S1.xlsx-F7-Human
Caption: [9]. Results are summarized in Table 2 and full details shown in Additional file **1**  Additional file 1: Table S1Pig-human-mouse-bovine gene family comparisons  Click here for file
Genes (5): CD1A, CD1C, CD1D, CD1B, CD1E

Column: 1471-2164-14-332-S1.xlsx-F9-Human
Caption: [9]. Results are summarized in Table 2 and full details shown in Additional file **1**  Additional file 1: Table S1Pig-human-mouse-bovine gene family comparisons  Click here for file
Genes (82): KLRC3, CLEC17A, KLRD1, PRG2, THBD, CLEC2B, SFTPA2, CLEC10A, SELP, KLRK1, CLEC4F, REG1B, CLEC6A, CLEC4C, CLEC2L, COLEC12, KLRB1, VCAN, CLEC3A, COLEC10, COLEC11, LAYN, REG1A, CHODL, CLEC12B, CD207, CLEC4M, PLA2R1, CLEC1B, KLRC2, PRG3, FREM1, REG3A, MRC2, CLEC18B, NCAN, CLEC1A, CLEC9A, ATRN, PKD1, CLEC14A, CLEC4G, KLRG1, CD69, CD209, CLEC4A, FCER2, LY75, ASGR1, SFTPA1, CLEC4E, CLEC5A, ASGR2, DGCR2, CD93, SELE, SFTPD, CLEC2A, CD72, CLEC7A, OLR1, REG4, REG3G, CLEC18C, CLEC2D, KLRC4, ATRNL1, MBL2, SELL, BCAN, ACAN, KLRC1, CLEC11A, KLRG2, CLEC3B, CLEC4D, CLEC18A, CD248, CD302, CLEC12A, KLRF1, CLEC16A

Column: 1471-2164-14-332-S1.xlsx-F10-Gene; 1471-2164-14-332-S1.xlsx-F10-Human
Caption: [9]. Results are summarized in Table 2 and full details shown in Additional file **1**  Additional file 1: Table S1Pig-human-mouse-bovine gene family comparisons  Click here for file
Genes (11): APOBEC3D, APOBEC3F, APOBEC3H, APOBEC1, APOBEC3A, CDA, APOBEC3B, APOBEC3G, APOBEC2, APOBEC3C, AICDA

Column: 1471-2164-14-332-S1.xlsx-F11-Human
Caption: [9]. Results are summarized in Table 2 and full details shown in Additional file **1**  Additional file 1: Table S1Pig-human-mouse-bovine gene family comparisons  Click here for file
Genes (6): CHIA, OVGP1, CHI3L1, CHIT1, CHI3L2, CHID1

Column: 1471-2164-14-332-S1.xlsx-F12-Human
Caption: [9]. Results are summarized in Table 2 and full details shown in Additional file **1**  Additional file 1: Table S1Pig-human-mouse-bovine gene family comparisons  Click here for file
Genes (17): GZMK, CTSG, TPSD1, KLK8, PRSS33, GZMA, TPSG1, AZU1, TPSAB1, GZMH, PRTN3, CFD, GZMB, GZMM, CMA1, TPSB2, ELANE

Column: 1471-2164-14-332-S1.xlsx-F14-Human
Caption: [9]. Results are summarized in Table 2 and full details shown in Additional file **1**  Additional file 1: Table S1Pig-human-mouse-bovine gene family comparisons  Click here for file
Genes (31): PYCARD, NLRP2B, PYDC2, NLRP10, NLRX1, NLRC3, NOD1, NAIP, NOD2, NLRP14, MNDA, NLRP7, NLRP2, NLRP1, NLRP3, AIM2, NLRP6, CIITA, PYDC1, NLRC5, NLRP4, PYHIN1, NLRP9, NLRP5, NLRP13, NLRC4, IFI16, NLRP12, NLRP11, NLRP8, MEFV

Column: 1471-2164-14-332-S1.xlsx-F16-Human
Caption: [9]. Results are summarized in Table 2 and full details shown in Additional file **1**  Additional file 1: Table S1Pig-human-mouse-bovine gene family comparisons  Click here for file
Genes (13): RNASE3, RNASE6, RNASE4, RNASE2, ANG, RNASE9, RNASE13, RNASE8, RNASE7, RNASE1, RNASE11, RNASE12, RNASE10

Column: 1471-2164-14-332-S1.xlsx-F17-Gene
Caption: [9]. Results are summarized in Table 2 and full details shown in Additional file **1**  Additional file 1: Table S1Pig-human-mouse-bovine gene family comparisons  Click here for file
Genes (26): S100A10, S100A4, S100P, S100A8, S100A13, S100A12, S100A7A, CRNN, S100A5, TCHHL1, S100A11, S100A7, FLG2, FLG, S100A14, S100A16, S100A2, S100A9, S100Z, S100G, S100A3, RPTN, S100B, S100A1, S100A6, HRNR

Column: 1471-2164-14-332-S1.xlsx-F17-Human
Caption: [9]. Results are summarized in Table 2 and full details shown in Additional file **1**  Additional file 1: Table S1Pig-human-mouse-bovine gene family comparisons  Click here for file
Genes (23): S100A6, S100A10, S100A11, S100A7, S100A12, S100A14, S100A5, FLG, HRNR, S100G, S100A4, S100A9, S100A3, S100B, S100A1, S100P, S100A8, S100A16, S100A13, S100A2, S100Z, S100A7A, TCHHL1

Column: 1471-2164-14-332-S1.xlsx-F19-Human
Caption: [9]. Results are summarized in Table 2 and full details shown in Additional file **1**  Additional file 1: Table S1Pig-human-mouse-bovine gene family comparisons  Click here for file
Genes (9): SLAMF8, CD84, SLAMF9, LY9, CD244, SLAMF6, SLAMF7, CD48, SLAMF1

Column: 1471-2164-14-332-S1.xlsx-F20-Human
Caption: [9]. Results are summarized in Table 2 and full details shown in Additional file **1**  Additional file 1: Table S1Pig-human-mouse-bovine gene family comparisons  Click here for file
Genes (10): TLR5, TLR3, TLR10, TLR4, TLR8, TLR9, TLR2, TLR7, TLR1, TLR6

Column: 1471-2164-14-332-S1.xlsx-F28-Human
Caption: [9]. Results are summarized in Table 2 and full details shown in Additional file **1**  Additional file 1: Table S1Pig-human-mouse-bovine gene family comparisons  Click here for file
Genes (6): RAET1E, ULBP3, RAET1G, RAET1L, ULBP1, ULBP2

Column: 1471-2164-14-332-S6.xlsx-Cluster4genelist-Unnamed_1
Caption: In Additional file 5: Table S5 (all possible GO term annotations) and Additional file **6**  Additional file 6: Table S6Gene Ontology annotation of Biolayout Express3D clusters from immune response network shown in Figure 2  Click here for file
Genes (430): RBBP6, PSME2, C3orf38, MALSU1, PPA1, TERF2IP, TAPBP, SMCHD1, USP25, NPAT, PSMA6, YIPF4, PTPN11, PPP2R5E, INPP1, DR1, CAST, LEMD3, DHRS11, ENTPD7, PTPN12, MED13, TAOK3, RUFY3, TRIM26, IFIT2, WARS1, SPPL2A, BAZ1A, TRIM5, MAP3K7, IRAG2, AGTRAP, CBLL1, CALCOCO2, PCED1B, CNEP1R1, CDHR4, GBP3, ETV7, TENT2, CD40, CNOT7, SUV39H2, USP33, ANKRD26, TIFA, EMC7, SNX6, AKAP7, TUT7, TDRD7, PHF11, SECISBP2, COXFA4L3, SAT1, MOB4, TMEM243, HFE, FGFR1OP2, UBXN7, PPP2R2A, ZNF281, TIA1, SERPINB1, WDR83, RSF1, SLC25A28, DNAJA1, TMBIM6, GGH, KPNA4, ATP6V1B2, ZNF639, XAF1, KHNYN, TSR2, OPTN, PPTC7, GATC, CRNKL1, PDIA3, NCOA1, CMTM6, NMI, PAPOLA, ZCWPW1, TMEM140, POLR3C, EED, ETNK1, OSBPL9, HLA-A, LCP2, SLC30A7, ATAD2B, ISG20, ITM2C, MIER1, WASHC4, GLS, NCK1, BATF3, FNDC3A, LIN52, PSMB4, BLOC1S6, MTRF1L, ANKRD49, SUDS3, HAX1, SH3BGRL, IRF9, SLC26A6, GPN2, INTS6, MORC3, RICTOR, PSME4, CALHM6, IRF7, RTP4, UBA3, SBNO1, PSMB8, SELENOT, LAMP2, H2BC12, CNIH4, PHC3, NT5C3A, BFAR, PSMA1, NUDT7, RIGI, MAD2L2, DNAJB14, BLZF1, GNB4, APPBP2, ABHD2, PARP3, ATP5MC3, CNPY2, CMTR1, TSPAN13, FYTTD1, SP100, ZMYM1, CDC37L1, TNRC6A, CCRL2, CNDP2, CHD1, NEMP2, YIPF6, TWF1, PIAS2, NOAZFP, NAMPT, GNB1, CASP8, MX2, UBE2B, TSFM, TVP23B, CENPK, DRAM1, PRR29, USP8, CCNJ, ISG15, NAGK, SETDB1, NLRC5, IFITM3, STAT1, DCAF11, RHBDD1, GIMAP1, ATAD1, TOR1AIP1, SMG8, FAM111B, TET2, DCP1A, RASAL2, IFI27L2, CASP1, PPM1K, EMC2, SOCS4, UNC93B1, TENT5A, CCSER2, WAPL, ATP6V0A2, LAP3, RBM18, TBK1, AGPAT3, ATL2, JAK2, TEX261, ZYG11B, C2, TAOK1, CD47, IRF2, DAXX, ALDH1L2, PLSCR1, PSMA5, MRPL32, OAS1, ATXN7, EIF2AK2, SENP3, CAPZA2, RNF144B, PHF20L1, EMC4, PRRC2C, FAM32A, C21orf91, PSMB2, UBD, NMT1, ATP11C, GSKIP, C1S, RNASEL, NEDD1, GNG10, GPBP1L1, COX15, TMEM168, GNPDA2, DNAJC13, TENT4B, IL15, ENTPD4, GTPBP2, SETX, B2M, PSME1, HSH2D, RNF146, FXR1, STAT2, CHMP7, PARP9, STAT3, GORAB, SUCO, CYP2C9, PREB, SLC30A6, LGALS9, APOOL, GPBP1, EWSR1, PSMF1, OTUD4, NABP1, CASP7, PDE12, KRT73, ADAR, UPF2, AMBN, STN1, SLC38A2, NGLY1, ETV6, POLR2J, PLEKHA3, PARP12, TNPO1, CASP3, TOR3A, UBE2L6, TAP1, PCGF5, JKAMP, CEP44, REC8, GOSR2, IFIT3, PLA2G6, WBP4, AIFM1, RPAP3, USP15, VCPIP1, TREX1, HSPA13, EMC3, FAM76A, MINDY3, KYNU, ZCCHC2, NBN, ORC2, RBM26, RIC1, HLA-B, TMEM128, TRIM21, PGD, POLR3GL, CD86, SLC11A1, PSTPIP2, MX1, NHLRC2, SNX10, PSMA2, SLC33A1, CIDEB, CXCL16, ECD, SLC25A51, SLC7A3, IFIT1, USP18, ACSL5, NANS, RHOC, DNAJC24, SIPA1L1, ARL6IP1, CYB5B, MOV10, VPS54, TTC1, SPAG9, FOXL2NB, ANKMY2, RAP2C, ANKLE2, N4BP1, ZNF189, PSME3IP1, FCGR1A, PAN3, SNTB1, TBC1D22B, H2BC9, TMBIM4, ACBD3, METTL1, LAMTOR3, PTGES3, PSMB10, RAB3GAP1, FADD, RTCB, HK3, DTX3L, GABPA, PSMB9, INTS2, RHPN2, RIPK3, PSMA3, PML, HEXB, TMCO1, INSIG2, SUPT4H1, CEPT1, TSPO, STRN3, IFI16, RNF114, FCGR3A, CFAP36, CASP4, LPAR6, NDUFAB1, RPS4X, HERC6, FMR1, TRMT11, GMFB, INTS12, OSTM1, ANKRD12, FUNDC1, UBE2D1, KRAS, SHFL, AK3, TRAFD1, IFT25, PGAM5, SLC25A38, TNFSF10, SLC71A2, IFI44L, ASRGL1, STAT5B, RELCH, TRANK1, RNASEH2B, CHMP5, C1R, CUL5, SAMD9, KIN, NSD3, NUDT18, ZNFX1, CUL2, RSAD2, MTF2, DNAJC1, PI4K2B, PEX13, UBE2Q2, GLRX, PAK1, IFI35, PNPT1, CCDC126, SEMA4A, TLK2, PLAC8, AIDA

Column: 1471-2164-14-332-S11.xlsx-Feuil1-Unnamed_1
Caption: NMT1, GBP1, HEXB, FAM26F, LMAN2L, ANKMY2, PHF20L1, DDX60, PDE8A, LCP2, USP25, SLC24A6 (Additional file **11**)  Additional file 11: Table S8.Results of positive selection computation on the 242 pig proteins from MCL cluster 4  Click here for file
Genes (232): PREB, ATP6V0A2, SP110, CALCOCO2, PHRF1, DDX60, CDC37L1, PSTPIP2, USP33, RIC1, TET2, PEX13, LMAN2L, CUL5, ANKDD1A, NUDT7, KRAS, ALDH1L2, TRERF1, SLC30A7, IFIH1, DAXX, SAMD8, SLC8B1, BAZ1A, USP25, NMI, ATP11C, TIFA, IFIT1, SELENOT, KYNU, FAM111B, ATP6V1B2, CEPT1, EMC4, CCSER2, CCNJ, MARCHF5, PSMF1, LPCAT2, SUV39H2, RASAL2, TAP1, TAOK3, JAK2, NCK1, TREX1, PARP11, CNDP2, PHC3, WAPL, PGD, APPBP2, GNG10, LCP2, STX17, HK3, BLZF1, SLC26A3, NGLY1, ACSL5, ANKRD49, MORC3, CENPK, TLK2, POLR3GL, PLEKHA3, ATL2, NCOA1, SMAP2, IMMP1L, MCUR1, SMG8, OSBPL9, DNAJA1, RIPK3, TBPL1, SNTB1, PDE12, CMTM6, N4BP1, TRIM26, UEVLD, OSTM1, WARS1, PARP3, UBE2B, GOSR2, EED, RAB3GAP1, VMP1, SPPL2A, PML, DRAM1, FXR1, FYTTD1, WASHC4, CASP4, ISG20, NDUFAB1, TMEM168, TMEM128, GBP6, HAX1, IRF9, ADAR, CD40, CXCL16, IFI35, UBE2Q1, FGFR1OP2, INPP1, CASP8, TMCO1, CALHM6, PPTC7, PRRT3, IRF2, TWF1, HSPA13, PHF20L1, GNPDA2, LAP3, DHRS11, FAM32A, DR1, CD274, PDE8A, HEXB, GBP1, RHPN2, RBBP6, PARP9, TSR2, CCDC18, LAMP2, PTGES3, TUT7, CCDC167, RELCH, SUDS3, ACBD3, RAP2C, EHD4, NOAZFP, PPP2R5C, PSMB4, KHNYN, ICAM2, RIGI, CNPY2, PSMA5, TRMT11, DCAF11, SDHB, TDRD7, AIDA, TSPAN13, GGH, RXYLT1, TADA1, IFIT3, XAF1, VCPIP1, IFI44L, STN1, PSMB9, CIDEB, TIA1, SOCS4, PHF11, INTS12, ECD, ANKRD12, ITM2C, SLC33A1, GPHN, NMT1, MTRF1L, NANS, DNAJB14, RNF144B, PSMB8, DCP1A, DTX3L, APOOL, PAPOLA, NPAT, FAM76A, RBM18, ALDH9A1, MOV10, SHISA5, FBXO6, TENT2, LAMTOR3, PSMA6, CNIH4, TRAFD1, CHD1, PAN3, NUDT18, ATAD1, CAB39L, ATXN7, FBXO48, AIFM1, NEIL2, HSH2D, C21orf91, ANKMY2, BATF3, PARP12, PSME4, SLC25A28, SLC25A38, SECISBP2, FUNDC1, REC8, TRANK1, GRM8, SERPINB1, GM2A, CAPZA2, USP8, PTPN11, NAMPT, MRPL32, IFI44, ZCWPW1, AK3
